Paper: PMC6184651
Gene lists read by software from the paper's tables and supplementary files (Rummagene). Names were converted to human gene symbols, whatever the organism studied; row order is not kept.

Column: rby017.nxml--Protein_name
Caption: it is a functional protein sequence that plays a major role in cell adhesion. **Table 4**  The results of RGD sequence in the adsorbed proteins on the chitosan and collagen/chitosan surfacesVTNSERPINF2CFHFN1Coagulation factor II (F2)FBLN1IGF1THBS1
Genes (7): IGF1, FBLN1, CFH, THBS1, VTN, FN1, SERPINF2
